Paper: PMC12316382
Source: Rummagene, which extracts columns of genes from supplementary tables. Genes are given as human symbols even where the study used another organism, and not in the table's order.

Column: v1.xml-Table_3-mRNA
Genes (6): ATP6V0C, TNFSF12, CD7, IL2RB, IL32, ARHGDIA
